Paper: PMC5719962
Source: Rummagene, which extracts columns of genes from supplementary tables. Genes are given as human symbols even where the study used another organism, and not in the table's order.

Column: peerj-05-4107-s007.xlsx-Sheet1-GeneSymbol
Caption: the application of our reconstructed interactome, we downloaded 614 DNA binding genes from BGD (**Table S6**)  The gene related to DNA binding in Bos Taurus  Click here for additional data file
Genes (569): ABT1, ADNP, ADNP2, AGFG1, AHR, AIFM1, AIFM2, AKAP8, AKAP8L, AKAP9, ALB, ALX4, ANKRD1, APEX1, APEX2, APP, APTX, ARID1A, ARID1B, ARID2, ARID3C, ARNT, ASH1L, ASXL1, ASXL2, ASXL3, ATF4, BACH1, BANF1, BANF2, BANP, BAZ2B, BBX, BCL3, BCL6, BCLAF1, BDP1, BHLHE41, BLM, BNC2, BRCA1, BRIP1, C1D, CARF, CARHSP1, CASP8AP2, CASZ1, CBFB, CDT1, CENPA, CENPB, CENPT, CENPW, CERS2, CERS3, CERS4, CERS5, CERS6, CGAS, CHD3, CHD5, CHD8, CHRAC1, CHTF8, CIC, CNBP, CR2, CRYZ, CSDC2, CSDE1, CXXC4, DDIT3, DDX1, DDX3X, DDX41, DEDD, DEDD2, DEK, DFFB, DHX58, DHX9, DNA2, DNAJC1, DNAJC2, DNMT3A, DNTT, DNTTIP1, DRAP1, DTD1, E2F4, E2F5, E2F6, EBF1, EBF2, EBF3, EEPD1, EGR3, EGR4, ELOA, EME1, EME2, EPM2AIP1, ERCC2, ERCC3, ERCC6, ERCC6L, EXO1, EXO5, FAAP24, FANCM, FBH1, FBXL19, FEN1, FOS, FOXL2, FUS, G3BP1, GEN1, GLYR1, GON4L, GPBP1, GTF2A1, GTF2E2, GTF2F1, GTF2F2, GTF2I, GTF2IRD1, GTF2IRD2, GTF3C2, GTF3C6, H1-10, H1-3, H1-4, H1-8, H2AC11, H2AC14, H2AC15, H2AC16, H2AC17, H2AC19, H2AC20, H2AC21, H2AC25, H2AC6, H2AC7, H2AJ, H2AX, H2AZ1, H2AZ2, H2BC1, H2BC11, H2BC13, H2BC14, H2BC15, H2BC21, H2BC26, H2BC3, H2BC5, H4C1, H4C11, H4C14, H4C16, H4C3, H4C4, H4C8, HBP1, HDGF, HDGFL2, HES2, HES4, HES5, HES6, HES7, HEYL, HIF3A, HINFP, HMG20A, HMG20B, HMGA1, HMGB2, HMGB4, HMGXB3, HMGXB4, HOMEZ, HOPX, HP1BP3, HSF1, IER2, IFIH1, IFT57, IGHMBP2, ILF2, ILF3, IMPDH1, IMPDH2, ING2, INO80, IRF6, IWS1, JRKL, KAT6A, KAT6B, KDM1B, KDM2A, KDM5B, KDM5C, KIAA1958, KIF22, KLF7, KMT2B, LBX2, LCOR, LCORL, LIG1, LIG3, LIG4, LIN28A, LIN28B, LUC7L3, MACROH2A1, MACROH2A2, MAJIN, MAP1S, MAPT, MBD3, MBD4, MBD5, MBD6, MCM3, MCM4, MCM6, MCM8, MCM9, MCMDC2, MED26, MEF2C, MEOX1, MGA, MIER1, MIER2, MIER3, MIS18BP1, MLF1, MLF2, MPG, MRE11, MSANTD4, MSL3, MUS81, MUTYH, MXD3, MYC, MYNN, MYO18A, MYOD1, MYRF, MYRFL, MYSM1, NACA, NAT14, NCOR1, NCOR2, NEFH, NEUROD4, NFATC1, NFATC4, NFIB, NFIC, NFIX, NFKB1, NFKB2, NFYA, NFYC, NOSTRIN, NOTO, NPAS2, NR0B2, NR5A1, NUCB1, NUSAP1, OASL, ONECUT1, ONECUT2, ONECUT3, ORC1, ORC3, OTP, OTUD7A, OTUD7B, OVOL2, PA2G4, PALB2, PARP1, PARPBP, PAX1, PAXBP1, PBRM1, PC, PCBP4, PDCD2, PDCD5, PDS5B, PHF6, PHTF1, PIAS2, PIAS4, PIN4, POGK, POGZ, POLA1, POLA2, POLB, POLD2, POLDIP2, POLE, POLE2, POLE3, POLE4, POLG, POLG2, POLL, POLM, POLN, POLQ, POLR1A, POLR1B, POLR1C, POLR1D, POLR1E, POLR2B, POLR2C, POLR2E, POLR2F, POLR2J, POLR2K, POLR2L, POLR3A, POLR3B, POLR3C, POLR3D, POLR3H, POLRMT, POU2AF1, POU6F1, PPARA, PPARG, PPARGC1A, PPP1R10, PPP1R8, PRDM12, PRDM2, PRDM4, PRM1, PRM2, PRM3, PROX2, PTGES2, PUF60, QRICH1, RABGAP1, RABGEF1, RAD52, RAG2, RBMS1, RC3H2, RECQL, RECQL4, RECQL5, REPIN1, REV3L, RFC1, RFX1, RFXAP, RMI2, RNF141, RNF6, RPAP1, RTEL1, RUNX3, RYBP, SCX, SEBOX, SETBP1, SETDB1, SETDB2, SHPRH, SIM1, SIM2, SMAD2, SMAD4, SMAD9, SMARCA1, SMARCA5, SMARCAD1, SMARCB1, SMARCC1, SMC1B, SMUG1, SNAPC4, SON, SOS1, SOS2, SOX15, SOX21, SOX5, SOX9, SP2, SP7, SPATA24, SPHK1, SPO11, SPRTN, SPTY2D1, SPZ1, SRRT, SRY, SSH1, SSH2, SSH3, SSRP1, STAT1, STAT2, STAT3, STAT5A, STAT5B, STRBP, SUPT6H, SUPV3L1, SURF6, SWAP70, SYCP3, TADA2A, TADA2B, TAF11, TAF12, TAF13, TAF1D, TAF4, TAF4B, TAF6, TBP, TBPL1, TBPL2, TBX10, TBX15, TBX18, TBX22, TBX4, TBX6, TCEA1, TCEA2, TCEA3, TCEANC, TCEANC2, TCFL5, TEAD1, TEAD2, TEAD3, TEAD4, TERB1, TERT, TET1, TFB1M, TFDP1, TFDP2, TFEC, TFIP11, TFPT, TGIF1, TGIF2, THAP11, THAP12, THAP3, THAP4, THAP5, TIGD2, TIGD3, TIGD4, TIGD5, TIGD7, TIPIN, TLR8, TMEM18, TMPO, TNFAIP3, TNP1, TNP2, TOP3A, TOPORS, TOX, TOX2, TOX4, TP53, TRIM21, TSHZ1, TSHZ2, TSHZ3, TTC5, TTF1, UNCX, VPS72, WDHD1, WDR76, WRN, WRNIP1, XRCC4, YBX2, ZBED2, ZBED5, ZBED8, ZBP1, ZBTB17, ZBTB20, ZBTB22, ZBTB25, ZBTB43, ZBTB6, ZBTB8A, ZC3H12A, ZEB2, ZFAND3, ZFAND5, ZFAND6, ZFP36, ZFP57, ZFP69, ZFP90, ZFX, ZFY, ZHX1, ZHX2, ZHX3, ZMAT4, ZMYM1, ZMYM2, ZMYM3, ZMYM4, ZMYM5, ZNF135, ZNF143, ZNF148, ZNF181, ZNF184, ZNF19, ZNF2, ZNF219, ZNF22, ZNF227, ZNF239, ZNF326, ZNF34, ZNF341, ZNF345, ZNF410, ZNF414, ZNF420, ZNF467, ZNF496, ZNF512, ZNF526, ZNF541, ZNF555, ZNF572, ZNF574, ZNF628, ZNF668, ZNF692, ZNF850, ZZZ3

Column: peerj-05-4107-s005.xlsx-thredhold_0_3_edgeData-FromNode
Caption: With a TOM >0.1, the interactome comprised 4,403 genes with 72,306 significant co-expression pairs (**Table S4**)  The edge information for the networks based on the weight threshold of 0.1 and 0.3  Click here for additional data file
Genes (708): A4GALT, AAGAB, AAR2, AARD, ABCA1, ABCB10, ABCB6, ABCE1, ABHD10, ABHD14B, ABHD17A, ABO, ABTB1, ACAT2, ACBD3, ACBD5, ACOX1, ACSL5, ACTMAP, ACTR10, ACTR2, ACTR3, ACTR3B, ADAM10, ADAMTS10, ADAR, ADCY10, ADCY3, ADCY4, ADGRG5, ADGRL1, ADIPOR1, ADNP, ADNP2, ADRM1, AGBL5, AGGF1, AGO1, AGPAT3, AGPS, AGTPBP1, AHSA1, AIMP1, AK2, AK8, AKAP11, AKIRIN2, AKT1S1, AKTIP, ALDH4A1, ALDH6A1, ALG12, ALG5, ALG8, ALK, ALKBH4, ALKBH6, ALKBH7, ALMS1, ALS2, AMER1, AMFR, AMT, AMZ1, AMZ2, ANAPC15, ANAPC2, ANAPC7, ANKFY1, ANKLE2, ANKRD1, ANKRD17, ANKRD28, ANKRD46, ANKRD52, ANKRD54, ANKRD66, ANKRD9, ANO6, ANP32E, ANTKMT, ANXA2, ANXA4, ANXA6, AP1G1, AP1M2, AP1S1, AP1S3, AP2S1, AP3M1, AP5Z1, APBB1, APBB2, APBB3, API5, APOO, APOOL, ARAP1, ARAP3, ARCN1, ARF4, ARFGEF2, ARFIP2, ARGLU1, ARHGAP11A, ARHGAP15, ARHGAP21, ARHGAP27, ARHGAP31, ARHGAP35, ARHGAP5, ARHGEF1, ARHGEF10L, ARHGEF15, ARHGEF16, ARHGEF5, ARID1A, ARID1B, ARID2, ARID4A, ARID4B, ARL3, ARL5A, ARL6IP6, ARL8B, ARMC9, ARMCX1, ARMH3, ARNT, ARPC1B, ARPC2, ARPC3, ARPC4, ARRB2, ARRDC3, ASB6, ASF1B, ASH1L, ASPM, ASXL2, ATAD1, ATAD5, ATAT1, ATCAY, ATE1, ATF2, ATF6B, ATG10, ATG13, ATG2B, ATN1, ATOX1, ATP1A3, ATP2C1, ATP5F1A, ATP5F1B, ATP5F1C, ATP5F1D, ATP5MC1, ATP5MC2, ATP5MC3, ATP5MF, ATP5MJ, ATP5PB, ATP5PF, ATP6V0B, ATP9B, ATPAF2, ATRN, ATRX, ATXN10, ATXN1L, ATXN2, ATXN7L3B, AURKA, AURKAIP1, AURKB, AVPR1A, AXL, B3GAT1, BACE2, BAIAP2L1, BATF, BAZ2A, BBS4, BBX, BCAS4, BCCIP, BCL10, BCL2, BCL6B, BCL7B, BCLAF1, BCS1L, BDP1, BEX5, BICRAL, BIN2, BIRC5, BIRC6, BLOC1S1, BLOC1S6, BOD1L1, BOLA1, BOLA3, BORA, BPTF, BRD2, BRD4, BRIP1, BROX, BRWD1, BTAF1, BTBD10, BTBD6, BTF3, BTK, BUB1, BUB1B, C11orf16, C11orf58, C15orf40, C15orf61, C16orf46, C1QA, C1QB, C1QBP, C1R, C1orf116, C1orf122, C1orf210, C20orf96, C2CD5, C2orf81, C3AR1, C3orf18, C3orf22, C3orf70, C5orf22, C5orf24, CACNA2D2, CACNA2D3, CAD, CADPS, CALCOCO1, CALM2, CAMK2N2, CAMLG, CAMSAP2, CAMSAP3, CAPN5, CAPN7, CAPS2, CAPZA1, CARD6, CARD9, CASD1, CASP4, CASP8, CASP9, CATIP, CAV1, CBFA2T2, CBFB, CBLC, CC2D2A, CCAR2, CCDC124, CCDC160, CCDC17, CCDC25, CCDC61, CCDC66, CCDC77, CCDC78, CCDC82, CCDC97, CCL27, CCL5, CCM2L, CCNA2, CCNB1, CCNB2, CCNF, CCNJ, CCNL2, CCNT1, CCNYL1, CCPG1, CCT6A, CCT7, CD2, CD27, CD2AP, CD300LG, CD34, CD37, CD3D, CD3E, CD48, CD53, CD63, CD74, CD99L2, CDC20, CDC25C, CDC42BPA, CDC42BPB, CDC42BPG, CDC6, CDC73, CDCA3, CDCA5, CDCA8, CDCP1, CDH1, CDH22, CDH5, CDIP1, CDK1, CDK10, CDK12, CDK13, CDK20, CDKL4, CDT1, CELF1, CENPE, CENPF, CENPK, CENPW, CEP112, CEP126, CEP131, CEP164, CEP170B, CEP55, CEP76, CERT1, CFAP119, CFAP184, CFAP418, CFLAR, CHAF1B, CHCHD1, CHCHD2, CHCHD3, CHCHD7, CHD3, CHD6, CHD9, CHEK1, CHERP, CHLSN, CHMP2A, CHMP4B, CHMP6, CHMP7, CHPF, CHPF2, CHST14, CHTF8, CHTOP, CIAO2B, CIMIP5, CINP, CISD1, CKAP2, CKAP2L, CKAP5, CKS2, CLASP1, CLBA1, CLDN7, CLEC14A, CLEC16A, CLEC2L, CLIP2, CLIP3, CLNS1A, CLPP, CLPTM1L, CLSPN, CLTA, CLTC, CLYBL, CMTM6, CMTR2, CNKSR2, CNOT3, CNOT4, CNOT6, CNPY4, COA1, COA3, COA8, COG3, COG5, COG6, COL1A1, COL3A1, COL4A1, COL5A1, COL6A2, COLEC12, COPS3, COPS6, COPS7A, COPS8, COQ5, COQ7, COQ8B, COX14, COX15, COX4I1, COX5A, COX6A2, COX6B1, COX8A, CPEB4, CPQ, CPSF1, CPSF2, CPXM1, CREB3L2, CREBBP, CREBZF, CRELD2, CRIM1, CRTAP, CS, CSGALNACT1, CSK, CSNK2A1, CTDSPL2, CTNNA1, CTNND1, CTR9, CTSH, CUEDC1, CUEDC2, CXXC1, CXXC5, CYBC1, CYC1, CYTH1, D2HGDH, DBN1, DBP, DCAF5, DCTN1, DCTN4, DCUN1D1, DDX1, DDX17, DDX31, DDX39B, DDX3X, DDX42, DDX46, DDX56, DEK, DENND4A, DENND4B, DENND4C, DENND6A, DEPDC1, DEPDC1B, DEPP1, DEXI, DHPS, DHRS13, DHTKD1, DHX29, DHX30, DHX33, DHX34, DHX9, DICER1, DIMT1, DIPK2A, DLC1, DLEC1, DLG1, DLG4, DLGAP5, DMAC2L, DMAP1, DMTF1, DMXL1, DNAI7, DNAJA3, DNAJB2, DNAJB6, DNAJC11, DNAJC18, DNMT3A, DNTTIP2, DOHH, DOK2, DPF1, DRAP1, DRC12, DRC2, DRC8, DRG2, DSCAM, DSG2, DSP, DST, DTL, DTX3, DUS2, DUSP16, DVL2, DYDC2, DYNC1LI2, DYNLL2, DYRK1A, E2F1, E2F2, E2F8, ECSIT, ECT2, EDARADD, EDF1, EEF1A1, EEF1G, EEF2, EFCAB6, EFEMP2, EFHC1, EIF2S1, EIF3A, EIF3E, EIF4B, EIF4EBP2, EIF4G1, EIF4G3, ELAC2, ELMO3, ELOC, ELP3, EMC3, EMC6, EMC8, EMP3, EMSY, ENTPD4, EP400, EPC1, EPCAM, EPG5, EPN1, EPN3, EPRS1, EPS15, ERAP2, ERCC6L, ERI3, ERICH2, ESPL1, ESRP1, ESRP2, EVC, EVC2, EXD2, EXOC3, EXOC4, EXOC8, EXT2, EYA3, EZH2, FAM120A, FAM13C, FAM171A1, FAM241B, FASTK, FASTKD4, FBN1, FBXO11, FBXO3, FBXO5, FBXW11, FHIP2A, FKBP7, FLOT1, FLVCR1, FN3KRP, FNDC3A, FNIP1, FOXJ3, FOXM1, FOXO3, FUT2, G3BP2, GABBR1, GABRP, GAK, GART, GATAD2B, GBF1, GET3, GFI1, GIGYF2, GLG1, GNB2, GOLGA3, GON7, HCFC1, HERC2, HNRNPR, HNRNPUL1, HSP90AA1, HSP90B1, IDH3B, IDI1, IFT38, INTS1, IRF1, JAM2, LAPTM5, LIX1L, MIDEAS, MINDY3, MRPL27, MTDH, MYH9, NAA50, NDUFS4, NDUFV1, NID2, NRAS, NUMA1, NXF1, PDHA1, PDHB, PDIA3, PDIA6, PHAF1, PHAX, PHETA2, POLR1B, PPIB, PRMT2IP, PRRC2C, PSMB1, PSMD8, PTPA, QSOX1, RAB8A, RARS1, RASA1, RECQL, RLIG1, RPL11, RPL14, RPL24, RPL34, RPL37, RPL37A, RPLP0, RPN2, RPS2, RPS20, SACK1F, SAP18, SDHB, SINHCAF, SIRT2, SLC25A6, SLC35A5, SNU13, SPACDR, SPMIP6, SPRING1, SQLE, SRRM2, SRSF2, SSR2, STARD3NL, STK16, SUCLG1, SUGP1, TARDBP, TASOR2, TCP1, TGFBR2, TIA1, TLCD3B, TMEM250, TNFRSF1A, TRAPPC13, TSPOAP1, TSR3, TTC33, UBXN4, UQCC4, UQCC6, USP33, VPS35L, WAC, WDR48, XPOT, YWHAB, YWHAQ, ZFTRAF1, ZNF358

Column: peerj-05-4107-s005.xlsx-thredhold_0_3_edgeData-ToNode
Genes (683): ABCE1, ABCF3, ABCG2, ABHD10, ACAT2, ACLY, ACO2, ACOT13, ACSL5, ACTR10, ACTR2, ADAM10, ADNP, ADNP2, ADRM1, AGFG1, AGPS, AHSA1, AIFM1, ALDH4A1, ALKBH7, ALMS1, ALS2, AMER1, AMFR, AMZ2, ANKAR, ANKFY1, ANKLE2, ANKRD16, ANKRD17, ANKRD28, ANKRD46, AP1G1, AP1M2, AP2B1, AP2S1, AP3S2, AP4E1, AP5Z1, API5, APPL2, ARCN1, ARFGEF2, ARFIP2, ARHGAP35, ARHGAP4, ARHGEF16, ARHGEF5, ARID1A, ARID2, ARID4A, ARL3, ARL5A, ARMCX1, ARMCX2, ARMH3, ARNT, ARPC3, ARPC4, ARPC5, ARRDC3, ASB6, ASMTL, ASPM, ATAD1, ATAT1, ATE1, ATF2, ATG10, ATG4C, ATN1, ATP13A1, ATP2C1, ATP5F1A, ATP5F1B, ATP5F1C, ATP5F1D, ATP5MC1, ATP5MC2, ATP5MF, ATP5MJ, ATP5PB, ATP9B, ATR, ATRN, ATRX, ATXN10, ATXN1L, ATXN2, ATXN2L, AURKA, AURKAIP1, AURKB, AXL, B2M, BACE2, BAIAP2L1, BAZ2A, BCKDK, BCLAF1, BCS1L, BDP1, BEX5, BICD2, BICRAL, BID, BIN2, BIRC2, BIRC5, BIRC6, BLOC1S1, BOLA1, BOLA3, BPTF, BRD4, BRF1, BROX, BRPF3, BTAF1, BUB1B, C11orf58, C15orf61, C1QB, C1QC, C1S, C1orf210, C3orf18, C3orf70, C5orf22, C5orf24, C7orf25, CACNA1H, CACNA2D2, CACNB3, CACYBP, CALM3, CALR, CAMLG, CAND1, CAPRIN2, CAPZA1, CARD9, CASC3, CASD1, CASP4, CASP8, CATSPERG, CBFB, CBLC, CBY1, CCDC120, CCDC124, CCDC14, CCDC181, CCDC25, CCDC66, CCL14, CCM2, CCM2L, CCNA2, CCNB1, CCNB2, CCNF, CCNT1, CCNT2, CCT2, CCT6A, CCT7, CD2, CD37, CD3E, CD48, CD53, CD69, CD79A, CD86, CDC123, CDC20, CDC25C, CDC27, CDC42BPG, CDC6, CDC73, CDCA3, CDCA5, CDCA8, CDH1, CDH5, CDIP1, CDK1, CDK12, CDK13, CDK20, CDK5RAP3, CDK9, CDKL4, CDT1, CELF1, CENPE, CENPF, CENPK, CENPW, CEP104, CEP112, CEP131, CEP43, CEP55, CEP70, CEP76, CEP78, CERT1, CETN2, CFAP100, CFAP184, CFAP20DC, CFAP36, CFAP43, CFAP45, CFAP52, CFAP97, CFL1, CGN, CHAMP1, CHCHD1, CHCHD2, CHCHD3, CHCHD7, CHD6, CHD8, CHD9, CHEK1, CHID1, CHLSN, CHMP7, CHST14, CHST8, CHTOP, CHURC1, CIAO2B, CINP, CISD1, CKAP2, CKAP2L, CKAP5, CKS2, CLASP1, CLDN19, CLDN7, CLEC14A, CLEC16A, CLEC6A, CLIC1, CLK1, CLK2, CLNS1A, CLPP, CLPTM1L, CLPX, CLTA, CLTB, CLYBL, CMTM3, CMTM6, CMTR2, CNKSR2, CNOT3, CNOT4, CNPY4, CNRIP1, COA1, COA3, COA5, COG3, COG6, COL1A1, COL1A2, COL4A2, COL5A1, COL5A2, COL6A1, COL6A3, COMMD10, COMMD8, COPB1, COPB2, COPE, COPS5, COPS6, COPS7A, COPZ2, COQ4, COQ5, COQ7, COQ9, CORO1A, COX10, COX14, COX4I1, COX5A, COX6A2, COX6B1, COX6C, COX8A, CPLANE1, CPNE6, CPQ, CPSF1, CPSF2, CRAMP1, CRISPLD2, CROCC, CSF1R, CSMD2, CSNK2A1, CSPP1, CTDSP1, CTDSPL2, CTR9, CTSF, CTSO, CUL7, CUL9, CWF19L2, CXCR3, CXCR6, CXXC1, CXXC5, CYBA, CYBC1, CYC1, CYP4V2, CYP51A1, D2HGDH, DCAF11, DCAF5, DCAF6, DCHS1, DCTN1, DCTN3, DCTN4, DCTN6, DDIAS, DDOST, DDX17, DDX31, DDX3X, DDX41, DDX46, DDX56, DENND4C, DENND6A, DEPDC1, DEPDC1B, DERL1, DGKD, DGKQ, DHCR24, DHCR7, DHFR, DHPS, DHRS7C, DHX30, DIAPH3, DICER1, DIDO1, DIMT1, DIPK2B, DIRAS1, DLC1, DLD, DLG1, DLG3, DLG4, DLGAP5, DMAP1, DMTF1, DMXL1, DNAAF8, DNAJB11, DNAJB2, DNAJB6, DNAJC11, DNAJC24, DNAJC3, DNAJC7, DNALI1, DNASE1, DNLZ, DNM1L, DNMT3A, DNTTIP2, DOCK1, DOCK2, DOHH, DOK2, DOLPP1, DOP1A, DPH3, DPM2, DPY19L4, DR1, DRAP1, DRC2, DRC4, DRC8, DRG2, DSCAM, DSCAML1, DSG2, DST, DSTYK, DTL, DTX3, DUS2, DUSP15, DUSP16, DYDC2, DYNC1LI2, DYNC2LI1, DYNLL2, DYNLRB1, DYRK1A, DZIP1, E2F1, E2F2, E2F8, EBF1, EBP, EBPL, ECH1, ECSIT, ECT2, EDC4, EDF1, EEF1B2, EFCAB7, EFEMP2, EFHC1, EFHD2, EFNB1, EHD2, EHMT2, EIF2S1, EIF3A, EIF3E, EIF3G, EIF3H, EIF3I, EIF3L, EIF4A2, EIF4EBP2, EIF4ENIF1, EIF5, ELF1, ELF2, ELF5, ELMO3, ELOF1, ELP3, EMC3, EMC6, EMC8, EMP3, EMSY, ENDOG, ENKUR, ENSA, ENTPD4, ENY2, EP400, EPC1, EPCAM, EPG5, EPHB3, EPN1, EPN3, EPRS1, EPS15, ERAP1, ERCC6L, ERGIC1, ERGIC2, ERGIC3, ERI3, ERICH2, ERMARD, ERMN, ERP44, ESAM, ESCO2, ESPL1, ESRP1, ESRP2, ESRRA, ETF1, ETV3, EVC2, EVI2B, EVI5L, EWSR1, EXO1, EXOC4, EXOC8, EXOSC9, EXT2, EZH1, EZH2, F11R, FAM114A1, FAM120A, FAM120C, FAM131A, FAM133A, FAM13C, FAM193B, FAM222B, FAM234B, FAM241B, FAM91A1, FAN1, FANCG, FANK1, FARSA, FARSB, FASLG, FASTK, FASTKD4, FAXC, FBLN1, FBRS, FBXL15, FBXL17, FBXO11, FBXO28, FBXO3, FBXO4, FBXO41, FBXO5, FBXW11, FBXW9, FCER1G, FCHO2, FEM1A, FH, FHIP2A, FIBP, FIS1, FIZ1, FKBP11, FKBP3, FKBP7, FKBP9, FLOT1, FLT1, FLT3LG, FLVCR1, FMR1, FNBP4, FNDC3A, FNDC3B, FNIP1, FOSL1, FOXJ1, FOXJ3, FOXK2, FOXM1, FOXO3, FRK, FRMPD1, FRRS1, FRS2, FRYL, FSTL1, FTO, FUBP3, FXYD5, FYCO1, FYTTD1, FZD4, FZR1, G2E3, G3BP1, G3BP2, GADD45GIP1, GAK, GAL3ST4, GALE, GALK2, GANAB, GAP43, GART, GAS2L1, GAS2L2, GATAD2B, GBA1, GBF1, GCC2, GDI1, GEN1, GET3, GET4, GFI1, GGA3, GHITM, GIGYF1, GIGYF2, GINS2, GIPC1, GIT2, GJA4, GLB1L, GLG1, GLIPR2, GLRX3, GLRX5, GLT1D1, GMCL1, GMEB1, GMFG, GNA12, GNA13, GNB3, GNPAT, GNPTG, GOLGA1, GOLGA3, GOLPH3L, GON7, GPA33, GPAT4, GPATCH8, GPC1, GPR107, GPR108, GPR135, GPR171, GPR173, HDHD5, IFT38, IPO5, KRCC1, MCRIP2, MICOS13, MIDEAS, MINDY3, MIX23, NDUFV1, NOP53, PDHB, PDIA6, PHETA2, PIMREG, POFUT3, RACK1, RETREG2, RLIG1, RPL11, RPL14, RPL24, RPL28, RPL34, RPL37A, RPN2, RPS20, SACK1B, SACK1F, SACK1H, SAP18, SHFL, SPACDR, SPRING1, SQLE, SUCLG1, TASOR, TASOR2, TSLIG3A, TSR3, UQCC4, UQCC6, WASF2, WDR48, ZFTRAF1

Column: peerj-05-4107-s003.xlsx-TableS2_Modules-GeneSymbol
Caption: functions for the modules, we focused on the top five modules with most genes (**Table S2**)  The top five gene modules with most genes in WGCNA analysis  Click here for additional data file
Genes (914): A4GALT, ABCA1, ABCB6, ABCE1, ABCG2, ABHD16A, ABHD17A, ABHD5, ABL2, ABLIM1, ABRAXAS1, ABTB3, ACAA1, ACAP2, ACAP3, ACBD5, ACCS, ACER1, ACKR2, ACSBG1, ACSF3, ACSL3, ACSM1, ACSS2, ACTC1, ACTR1B, ACVR1, ADAM10, ADAM17, ADAM23, ADAMTS10, ADAMTS2, ADAMTS8, ADAMTS9, ADCY3, ADCY5, ADD1, ADGRA1, ADGRA2, ADGRA3, ADGRB2, ADGRF3, ADGRL1, ADGRL3, ADGRL4, ADIPOR1, ADNP, ADNP2, ADPRS, ADRM1, AEBP1, AEBP2, AFAP1L2, AFF3, AFF4, AGA, AGGF1, AGL, AGO1, AGO3, AGPAT4, AGRN, AHCY, AHSA1, AIFM2, AIMP2, AK1, AK4, AKAP10, AKAP4, AKAP6, AKT1S1, AKT3, ALAD, ALCAM, ALDH1L1, ALDH3A2, ALDH3B1, ALDH4A1, ALDH6A1, ALDH9A1, ALDOA, ALKBH4, ALKBH7, ALS2, ALYREF, AMD1, AMER1, AMIGO1, AMMECR1L, AMOT, AMOTL2, AMPH, ANAPC11, ANGPT2, ANGPT4, ANK3, ANKFY1, ANKLE2, ANKRD17, ANKRD27, ANKRD29, ANKRD31, ANKRD33, ANKRD50, ANKRD9, ANO10, ANO6, ANXA5, AP1B1, AP1G1, AP2A1, AP2B1, AP2M1, AP2S1, APBA1, APBA2, APBB1, APBB3, APEH, API5, APOBEC2, APOD, APP, APPBP2, APPL1, AREL1, ARFGAP2, ARHGAP1, ARHGAP28, ARHGAP32, ARHGAP33, ARHGAP35, ARHGAP42, ARHGAP5, ARHGEF10L, ARHGEF12, ARHGEF17, ARHGEF25, ARHGEF4, ARHGEF40, ARHGEF9, ARID1A, ARID2, ARID3B, ARID4A, ARID4B, ARID5B, ARL10, ARL15, ARMC6, ARMC9, ARMCX1, ARMCX2, ARMCX6, ARRDC3, ARRDC4, ARSH, ARSK, ASAH1, ASB7, ASCC2, ASCC3, ASIP, ASMTL, ASS1, ASTE1, ATAD2B, ATAT1, ATE1, ATF2, ATF6, ATG101, ATG2B, ATG4B, ATG4D, ATG9A, ATM, ATN1, ATP13A3, ATP1B2, ATP2A2, ATP2A3, ATP2C1, ATP5F1D, ATP5MF, ATP5MJ, ATP5PF, ATP7A, ATP7B, ATP8B3, ATP9B, ATPAF2, ATRAID, ATRN, ATRNL1, ATRX, ATXN7, AURKAIP1, AXIN1, AXL, B4GALNT1, B4GALT4, BAALC, BACH1, BAG1, BAHCC1, BAZ1A, BAZ2B, BBX, BCAS4, BCAT2, BCKDHA, BCKDHB, BCL2, BCL2L11, BCL2L12, BCL2L13, BCL2L2, BCL7C, BCLAF1, BCS1L, BDP1, BEAN1, BEND3, BEND6, BEST4, BET1L, BFSP1, BGN, BICC1, BICRAL, BIRC6, BLOC1S1, BLOC1S6, BMS1, BNIP1, BORCS6, BPIFB1, BPTF, BROX, BRSK1, BSG, BTAF1, BTBD19, BTBD2, BTBD3, BTBD6, BTBD7, BTG2, BYSL, C11orf42, C12orf43, C14orf93, C1QBP, C1QTNF2, C1QTNF5, C1QTNF6, C1QTNF7, C1orf216, C2orf69, C3orf70, C5, C5orf24, C6orf89, C8B, CA12, CABYR, CACNA1C, CACNA1H, CACNB3, CACUL1, CAD, CADM3, CALCRL, CALHM2, CAMK1G, CAMSAP1, CAMSAP2, CAPNS1, CAPRIN1, CAPRIN2, CARD10, CARNS1, CARS1, CASP9, CASQ1, CATSPER4, CATSPERD, CATSPERG, CBFA2T2, CBL, CBLB, CBR3, CBX6, CC2D2A, CCDC102B, CCDC112, CCDC136, CCDC152, CCDC17, CCDC171, CCDC184, CCDC186, CCDC190, CCDC25, CCDC42, CCDC50, CCDC8, CCM2, CCN1, CCN2, CCNI, CCNJ, CCNT1, CCP110, CCS, CCSER1, CCT3, CCT5, CCT6A, CD109, CD151, CD248, CD276, CD2AP, CD63, CD81, CD99, CDC14B, CDC34, CDC42BPA, CDC45, CDH13, CDH17, CDH2, CDH20, CDHR4, CDK12, CDK13, CDK18, CDK19, CDK20, CDK5RAP1, CDO1, CDR2L, CDS2, CEACAM20, CEBPG, CEBPZ, CELF1, CEMIP, CENPB, CENPI, CENPP, CENPV, CEP104, CEP120, CEP128, CEP131, CEP164, CEP19, CEP68, CEP76, CEP85, CEP85L, CEP97, CERCAM, CERS6, CERT1, CFAP119, CFAP126, CFAP418, CGA, CGREF1, CHAD, CHAMP1, CHCHD10, CHCHD2, CHD3, CHD4, CHD6, CHD9, CHIC1, CHIC2, CHM, CHMP4B, CHMP6, CHORDC1, CHST1, CHST14, CHST2, CIAO2B, CIB2, CIC, CIMIP2B, CIPC, CISD1, CISD3, CITED2, CKAP5, CKB, CLASP1, CLCA2, CLCN6, CLDN10, CLEC11A, CLEC16A, CLIP2, CLIP3, CLMN, CLPB, CLPP, CLTB, CLTC, CLYBL, CMSS1, CMTM3, CNIH3, CNOT2, CNOT6L, CNPY4, CNRIP1, CNTN1, COA3, COG3, COL12A1, COL13A1, COL16A1, COL18A1, COL1A1, COL1A2, COL27A1, COL3A1, COL5A1, COL5A2, COL6A1, COL6A2, COL6A3, COLGALT1, COMMD2, COMP, COPG2, COPS7A, COPZ2, COQ4, COQ5, CORIN, COX10, COX11, COX14, COX4I1, COX6B1, CP, CPD, CPE, CPEB1, CPED1, CPLANE1, CPNE2, CPNE3, CPNE5, CPSF4, CPXM1, CRABP2, CRAMP1, CRCP, CREBRF, CRHR2, CRIM1, CRISPLD1, CRLS1, CROCC, CRTAP, CRYBG3, CRYL1, CSDC2, CSGALNACT1, CSGALNACT2, CSNK1E, CSNK1G1, CSNK2A2, CTDSPL2, CTR9, CTSB, CTTNBP2, CUEDC1, CUL4B, CUL5, CUL7, CYB5R3, CYBRD1, CYLD, CYP27A1, CYP39A1, D2HGDH, DACH1, DACT1, DACT3, DBN1, DCAF10, DCAF13, DCAF7, DCHS1, DCLK1, DCLK2, DCN, DCP2, DCTN4, DCTPP1, DCUN1D4, DDAH2, DDB1, DDIT4L, DDR2, DDX17, DDX31, DDX3X, DDX46, DDX49, DDX56, DDX6, DECR2, DEF8, DENND2A, DENND2C, DENND4A, DENND4C, DENND5A, DENND6A, DEPDC5, DGAT2L6, DGKE, DHPS, DHRS11, DHRS3, DHRS7B, DHTKD1, DHX15, DHX30, DHX33, DHX34, DIP2A, DIP2C, DIPK1B, DIS3L2, DISP1, DIXDC1, DKK3, DLC1, DLG1, DLG4, DLG5, DLGAP3, DLK1, DMAC2, DMD, DMXL1, DNAAF9, DNAH1, DNAH8, DNAI1, DNAJA3, DNAJB6, DNAJC11, DNAJC18, DNM1, DNM2, DNM3, DNTTIP2, DOC2B, DOCK6, DOHH, DOLK, DORIP1, DPH6, DPH7, DPP8, DPY19L3, DPYSL2, DQX1, DRC4, DRG2, DSTYK, DTX3, DUS2, DUSP16, DUSP18, DVL2, DYNC1LI1, DYNC1LI2, DYNC2LI1, DYNLT1, DYRK1A, DZANK1, DZIP1, E2F3, EBF4, ECH1, EDAR, EDEM1, EDEM3, EDF1, EDNRB, EEA1, EEFSEC, EEIG2, EFCAB11, EFCAB7, EFEMP2, EFNA2, EFNB2, EFNB3, EFTUD2, EGR1, EHBP1, EHD1, EHD3, EHMT2, EIF1AD, EIF2AK2, EIF2B5, EIF2D, EIF4G3, ELAC2, ELF2, ELOVL4, ELP6, EMC6, EMC8, EMCN, EML2, EML6, EMSY, ENAH, ENDOG, ENSA, ENTREP3, EP400, EPB41L1, EPG5, EPHA2, EPHA3, EPHB1, EPHB4, EPM2AIP1, EPN1, EPN2, EPS15, EPS8, EPSTI1, ERBIN, ERCC4, ERI2, ERLIN2, ERMP1, ERO1A, ESR1, ESRRA, ESS2, ETFB, ETNK1, ETV2, EVA1B, EVA1C, EVC, EVC2, EVI5, EVI5L, EXD2, EXOC1, EXOC5, EXOC6B, EXOC8, EXOG, EXT2, EYA3, F3, FAAP100, FADS2, FAF1, FAIM, FAIM2, FAM107A, FAM110B, FAM117A, FAM120A, FAM120C, FAM124A, FAM124B, FAM135A, FAM13B, FAM13C, FAM167B, FAM170A, FAM171A1, FAM185A, FAM20B, FAM20C, FAM43A, FAM76A, FAM76B, FAM78B, FAM91A1, FANCD2, FANCF, FAR2, FARS2, FARSA, FASTK, FASTKD1, FASTKD4, FBLN1, FBXL2, FBXL20, FBXO10, FBXO11, FBXO30, FBXO33, FBXO45, FBXW11, FBXW5, FCGBP, FCHO2, FCHSD2, FDFT1, FEM1A, FER, FEZ1, FGD1, FGF11, FGF2, FGFR1, FGFR1OP2, FGL1, FHIP2A, FIBIN, FIBP, FITM2, FKBP10, FKBP4, FKBP7, FKBP9, FKTN, FLAD1, FLII, FLVCR1, FMOD, FNDC3A, FNDC3B, FNDC4, FNIP1, FNIP2, FNTA, FOCAD, FOXJ3, FOXK2, FOXN2, FOXO1, FOXO3, FOXS1, FRAT2, FRMD3, FRRS1L, FRS2, FSD1, FSTL1, FTH1, FTO, FZD1, FZD2, FZD6, G2E3, G3BP2, GAB3, GABBR1, GABPB2, GABRE, GADD45GIP1, GAL3ST4, GALNS, GALNT15, GAMT, GAN, GARIN5A, GARNL3, GAS1, GAS2, GAS6, GASK1B, GCDH, GCK, GCLC, GCLM, GCNT4, GDI1, GEMIN7, GET3, GET4, GGA1, GGA2, GGPS1, GHR, GID4, GINM1, GINS3, GJA1, GJC2, GK5, GLA, GLB1L, GLG1, GLIS2, GLO1, GLYCTK, GNA13, GNAO1, GNAQ, GNAT1, GNB1L, GNB3, GNB4, GNB5, GNG12, GNL3, GOLGA3, GOLT1B, GPAT2, GPATCH2L, GPC1, GPC5, GPD1L, GPI, GPM6A, GPM6B, GPR107, GPR153, GPR155, GPR161, GPR162, GPR17, GPR173, GPRASP3, HDHD5, HSF1, HSPA8, HYCC1, HYCC2, IFT38, INKA2, INSYN1, INTS13, JAM2, KYAT1, LIX1L, LYAR, MAT2A, MCRIP2, MICOS13, MIGA1, MINDY2, MINDY4, MOCS2, MOSMO, MTRES1, MYG1, NDUFV1, NKAPD1, NOPCHAP1, NSMCE1, PEA15, PGGHG, PHAF1, PHETA2, PKM, PLXND1, POFUT3, POFUT4, POLR1B, PRRC2C, PTPA, RASA1, RBBP7, RCN1, REX1BD, RHOB, SAMTOR, SELENOI, SIRAL2, SIRT2, SLC35A5, SLC38A2, SPACA9, SPARCL1, SPMIP4, STARD3NL, STUM, TARDBP, TARS2, TASOR, TASOR2, TMEM63B, TNFRSF1A, TSPOAP1, TSR3, VPS18, WAC, WDCP, WDR48, WDR75, XPOT, XTBD1, ZFTRAF1, ZNF652
